Paper: PMC9455854
Gene lists read by software from the paper's tables and supplementary files (Rummagene). Names were converted to human gene symbols, whatever the organism studied; row order is not kept.

Column: pbio.3001757.s016.xlsx-A_PG_Motif-Unnamed_2
Caption: Figs 4A and S8A and Sheet A and B in **S5 Table**  Hyp sites identified with PG, GPPG, CP, and PD motifs in HypDB.(XLSX)  Click here for additional data file
Genes (352): ACLY ACSS3 ACTN4 ADAP2 ADH1B ADIPOQ AEBP1 AGER AKAP1 AKAP12 ALDH16A1 ALDH1A1 ALDH1A2 ALDH7A1 ALDOA ALPK3 AMER2 AMH ANKRD40 APOH ARHGDIB ARHGEF15 ARHGEF2 ARL6IP6 ASPH ATF4 ATP5F1A ATXN2 ATXN2L B4GALNT1 BAG3 BASP1 BLOC1S5 BRD2 C1QA C1QB C1QC C1QL1 C1QL2 C1QL4 C1QTNF5 C1QTNF9 C4B_2 CABP1 CANX CAPG CARD14 CAST CCDC187 CCDC43 CCDC6 CCDC86 CCDC97 CCKAR CCNA2 CDC23 CELSR3 CGREF1 CHAT CHGA CHGB CHPF CHPF2 CHTF18 CLIC6 CNOT12 COL10A1 COL11A1 COL11A2 COL12A1 COL14A1 COL15A1 COL16A1 COL17A1 COL18A1 COL19A1 COL1A1 COL1A2 COL21A1 COL22A1 COL24A1 COL25A1 COL26A1 COL28A1 COL2A1 COL3A1 COL4A1 COL4A2 COL4A3 COL4A4 COL4A5 COL4A6 COL5A1 COL5A2 COL5A3 COL6A1 COL6A2 COL6A3 COL6A6 COL7A1 COL8A1 COL8A2 COL9A1 COL9A2 COL9A3 COLEC12 CORO1B CRYBG2 CS CSNK2A1 CSNK2A2IP CSRP1 CTHRC1 CYB5A CYB5R4 DBH DES DGKQ DHX9 DIDO1 DNM1 ECI2 EEF1A1 EFEMP1 EGLN1 EIF2S1 EIF4A1 EIF4G2 ELAVL4 ELN EMID1 EMILIN1 EMILIN2 EML5 ENDOD1 EPPK1 EPS15L1 EPS8L3 ERP44 ETHE1 EWSR1 FAM120A FBN1 FBN2 FBXL19 FCAMR FCGBP FCN1 FCN2 FCN3 FERMT2 FGA FGB FLNA FLNB FLNC FOXH1 FUS GAMT GDF6 GFPT1 GLDC GMPPA GNB2 GPI GRIN3A GRM3 GTPBP1 HADH HEBP2 HEPH HIC1 HLA-C HMGB1 HMGCS2 HNRNPA2B1 HNRNPA3 HNRNPL HSPA12A HSPG2 HYOU1 IGFBP1 ILF3 INAFM2 ITGA3 ITIH4 JMY JPT2 KARS1 KCNQ4 KHSRP KNG1 KRABD3 LAMB1 LAMC1 LARP6 LDB3 LGALS1 LLGL2 LMAN1 LOXL1 LRRC7 LRRFIP1 LRTM2 LSP1 LTBP2 LTBP4 MANEAL MAPK4 MARCKS MARS1 MB MBL2 MBP MCM5 MDH2 MED15 MPO MTCH2 MUC2 MUC5B MYBPC3 MYH14 MYH9 MYO1C NDUFA10 NDUFS2 NELL2 NEUROD6 NFATC4 NHERF4 NID2 NOC4L NOL4L NR2F1 NSFL1C NUMA1 NUMBL OLFML3 OS9 OTOL1 P4HA1 PDE3B PDE5A PDHA1 PDLIM1 PDLIM7 PGD PKD2 PKM PKN1 PLCE1 PLEC PLP1 POLD1 POSTN PPA1 PPIA PPIB PPP1R12C PPP1R3E PPP4R3A PRAM1 PRDX1 PRDX2 PRDX4 PRDX5 PRRC2A PSMA5 PSMB5 PSMD2 PXN RAB37 RABGAP1L RAI1 RBM3 REG3A RING1 RNF225 RNPEP RP1L1 RPH3A RPL27A RPL30 RPL5 RPRD2 RPS4X RRAGC RSAD1 SAMD1 SCAP SCARA3 SCO1 SCRIB SELENOK SEZ6L SF3B2 SF3B3 SFTPA1 SFTPA2 SFTPD SH3PXD2B SHANK1 SHANK3 SHROOM3 SLC38A10 SLC4A1AP SMARCAD1 SMC1A SORCS1 SORD SPDYE3 SPTBN2 SRM SRRM2 SRRT STK32C STRBP SUCLG1 SULT1A1 SULT2B1 SUN2 TBL2 TFEB TFG THEM4 THUMPD2 TLE3 TMC3 TMEM109 TMEM183A TNRC18 TNRC6B TNS1 TOMM22 TRAF3IP3 TTC9 TUBB TUBB2B TUBB3 TUBB4B TXNDC5 U2AF2 USP15 USP31 VIM VTN VWCE WFS1 ZBTB7A ZNF469 ZSCAN1

Column: pbio.3001757.s016.xlsx-B_GPPG_Motif-Unnamed_2
Caption: Figs 4A and S8A and Sheet A and B in **S5 Table**  Hyp sites identified with PG, GPPG, CP, and PD motifs in HypDB.(XLSX)  Click here for additional data file
Genes (29): COL10A1 COL11A1 COL12A1 COL14A1 COL16A1 COL18A1 COL1A1 COL1A2 COL25A1 COL28A1 COL2A1 COL3A1 COL4A1 COL4A2 COL4A3 COL4A4 COL4A5 COL4A6 COL5A1 COL5A2 COL5A3 COL6A1 COL6A2 COL6A3 COL7A1 COL8A1 COL9A3 EMID1 RING1

Column: pbio.3001757.s016.xlsx-C_CP_Motif-Unnamed_2
Caption: Figs 4A and S8A and Sheet A and B in **S5 Table**  Hyp sites identified with PG, GPPG, CP, and PD motifs in HypDB.(XLSX)  Click here for additional data file
Genes (186): A2M AARS1 AASS ACADSB ACO1 ACSM2B ACTA2 ACTB ACTC1 ACTG1 ADSL AFAP1 AHNAK AKR7A2 ALDH7A1 ALDOA ALDOB ANP32A AP1B1 APOD APOH ATP5MF ATXN2L BEAN1 BKGD BPHL CABP1 CAPRIN2 CBR1 CBS CBX1 CBX3 CCDC97 CCT5 CCT8 CDH3 CEP43 CEP55 CKMT2 CLIC1 CLIC4 COA6 COL14A1 COL6A3 COMT COX6B1 CPS1 DDX18 DHCR24 DHX9 DLGAP5 DPYSL2 DPYSL3 ECHS1 EEF2 EGLN2 EIF5 EIF5A EMILIN1 EPHX1 EPOR EPS8L3 EWSR1 FANCA FASN FBN1 FCGBP FCN3 FGB FHL2 FKBP10 FLNA FTCD GART GATM GCLC GEMIN7 GLRX3 GLYAT GPX3 GTSF1 HCCS HNRNPK HNRNPU HPX HRG HSPG2 IARS1 IARS2 IGF2BP3 IGFBP1 ITGA2B ITPRID2 JUP KANK2 LAMA2 LGALS3BP LRCH4 LRP2 LTBP4 LUC7L2 MBOAT7 MCTS1 MDH1B MELTF MSN MT1H MT1X MUC2 MUC5AC MYBPC3 NARS1 NCAPG NDUFAB1 NPC2 NR2C2AP NUBP1 OSTC PARK7 PCBP1 PDPR PF4 PGM1 PGM5 PHGDH POSTN PRDX1 PRDX2 PRDX3 PRDX4 PRELP PRF1 PRKN PRRC2B PSAT1 RAB14 RAC1 RAC2 RANBP1 RBBP6 RDX REG1A RHOA RNF138 RNH1 RPA2 RPL12 RPL27A RPL30 RPS11 RPS27A RPS5 RRM1 S100A6 S100A8 SEMG1 SESTD1 SLC39A14 SMC6 STK11IP STK26 STXBP1 STXBP2 SUCLG1 SUZ12 TADA3 TAF15 TARS2 TF TFRC THBS1 THNSL1 THPO TIGAR TP53 TRIM55 TRMT2A TTF2 TUBA1A TUBA1B TUBA4A TUFM TXNDC17 UACA UQCRC2 VTN

Column: pbio.3001757.s016.xlsx-D_PD_Motif-Unnamed_2
Caption: Figs 4A and S8A and Sheet A and B in **S5 Table**  Hyp sites identified with PG, GPPG, CP, and PD motifs in HypDB.(XLSX)  Click here for additional data file
Genes (135): A2M A2ML1 AASDHPPT ACOT7 ACSL1 ACTA1 ACTA2 ACTB ACTC1 ACTG1 ACTG2 ACY1 ADA ADRM1 ADSL AHDC1 AHNAK AKAP1 AKAP12 AKR1B1 AKR1B10 ALDH6A1 ALDOB ARG1 ARHGAP33 ARHGEF2 ATF4 BAHD1 BHMT CA1 CALR CD93 CFL1 CHD4 CHRDL2 CMPK1 CNTN1 COL6A1 COL6A3 COPB1 COPS6 CORO1A CPE CTTN CYP2W1 DBN1 DPYSL3 EEF1G EHBP1 EIF4G1 EPCAM EPHX1 FASN FAT4 FBN1 FGA FGB FLNA FSAF1 GATM GNMT GOT2 GSN HFM1 HMGB1 HNRNPK HNRNPR HPS1 HSPG2 HUWE1 IDH3G IFT70A IGF2BP2 ILF3 KHK KIF2C KLF15 LIMS2 LRPPRC LSM7 LUM MAPK1 MCM4 MPI MUC2 MYG1 NAGK NAMPT NDUFA8 NPEPPS NUTF2 PALLD PFKM PITRM1 PLEKHA6 PPIL4 PPM1G PPP1R18 PRDX1 PRDX2 PRDX3 PRELP PRF1 PRKCSH RACK1 RAD54L2 REPS1 RETREG2 RPL15 RPS17 RPSA RTCB SF3B1 SKIC8 SLC7A8 SRSF2 SUGT1 SUPT6H SYNCRIP SYNPO2 TAGLN TF THBS1 TKFC TNS3 TRAF3IP3 TRIM16 TTN TUBB4B UBQLN4 WASHC4 WNK2 WRAP53 ZBTB7A ZNF280B

Column: pbio.3001757.s020.xlsx-A_Abundance_Matrix-Unnamed_2
Caption: least 1-fold change after normalizing with protein abundance changes. Refer to Sheet A–E in **S9 Table**  Hyp identification and quantification with the correlation to the corresponding protein abundance changes from the DIA analysis of Kitata and colleagues study of lung cancer tissues.(XLSX)  Click here for additional data file
Genes (575): A2M ABL1 ACAA2 ACAT1 ACLY ACO2 ACTA1 ACTB ACTBL2 ACTG2 ACTN1 ACTN4 ACTR2 ADAP2 ADH1A ADIPOQ AFF2 AHNAK AHSG AKR1B1 AKR1B10 AKR1C1 ALDH1A1 ALDH6A1 ALDH7A1 ALMS1 ALPK3 ALYREF ANK1 ANXA1 ANXA2 AP2A1 AP2M1 APC2 APEX1 APOB APOH ARF1 ARF6 ARHGEF15 ARHGEF17 ARPC1A ARPC1B ARTN ASPH ASS1 ASXL2 ATL3 ATP5F1A ATP5F1B ATP5PD ATP5PO ATXN2 BACC1 BAG3 BCAP31 BGN BLOC1S6 BMPR2 BPTF C1QA C1QC C1QL2 C1QTNF5 C4A CA1 CA4 CABP1 CACNA1C CACNA1E CACNA1I CALD1 CALR CALU CAMK2D CANX CAPZA1 CAPZB CARD14 CAVIN1 CBFA2T2 CBX2 CBX3 CCAR2 CCT6A CD2AP CD68 CD74 CDH26 CDK12 CDY1 CEACAM4 CEP126 CEP20 CFH CHCHD7 CHID1 CIROZ CKM CLEC2L CLIC4 CLTC CMTM2 CNIH4 CNN1 CNTN4 COBL COL10A1 COL11A1 COL11A2 COL12A1 COL14A1 COL15A1 COL16A1 COL17A1 COL18A1 COL1A1 COL1A2 COL21A1 COL28A1 COL2A1 COL3A1 COL4A1 COL4A2 COL4A3 COL4A4 COL4A5 COL5A1 COL5A2 COL5A3 COL6A1 COL6A2 COL6A3 COL6A5 COL6A6 COL7A1 COL8A1 COL8A2 COLEC12 COMTD1 COPA CORO1B CORO1C COX6A1 COX8A CP CROT CS CSRP1 CSTB CTSD CXXC1 CYB5R1 CYB5R3 CYBB CYFIP2 CYP2W1 DDT DDX3X DECR1 DHRS1 DHX9 DIDO1 DIP2A DLAT DLD DNMT1 DPYSL2 DPYSL3 DYNLL1 ECHS1 ECM1 EEF1A1 EEF1B2 EEF1G EEF2 EFEMP1 EGLN2 EHD2 EIF3G EIF3I ELN EMID1 EMILIN1 ENO1 EPHX1 EPOP EPRS1 ERP44 ESYT1 ETFB EVPL EWSR1 EXOC3L2 F13A1 FAM110A FAM8A1 FAR2 FASN FAT4 FBLN1 FBLN2 FBN1 FCGBP FCGR2C FCN3 FGA FGB FGD3 FGD5 FGG FH FICD FKBP10 FLACC1 FLNA FLNB FLNC FN1 FOLR2 FSAF1 FTL G6PD GAA GABRG2 GAMT GANAB GAPDH GBP2 GBP3 GC GDI1 GGH GGT5 GHRHR GLB1 GLIS1 GLYR1 GNA14 GOLM2 GOSR2 GOT1 GPI GSG1 GSN GSR GSTK1 GSTP1 H1-4 H1-5 HACL2 HADH HADHA HADHB HBA1 HBB HECTD4 HFM1 HIBADH HK1 HLA-A HLA-B HLA-DPB1 HLA-DRA HLA-DRB1 HLA-F HMGB1 HMGN2 HNRNPA2B1 HNRNPAB HNRNPD HNRNPH1 HNRNPL HNRNPM HNRNPU HP HP1BP3 HPX HSF1 HSP90AA1 HSP90AB1 HSP90B1 HSPA1A HSPA5 HSPA8 HSPB1 HSPG2 HSPH1 HYOU1 IDH3A IGFBP1 IGFBP7 IGSF1 IL16 ILF3 IMMT IMPDH2 INTS6 IQCH IQGAP1 ITGA11 ITGA2B ITGA5 ITGB3 ITPR1 JUND KARS1 KCNK4 KDM6B KHK KIAA0930 KLF15 KLHL2 KPNA6 KRI1 KRR1 LAMA4 LAMC1 LCP1 LDHA LMAN1 LMNA LPP LRRC30 LRRC43 LRRC57 LRRC74A LSP1 LTBP2 LTBP4 LYSMD2 MAGEL2 MAMDC4 MAOB MAP1S MAP3K3 MAPK1 MAPK4 MARS1 MAST4 MBOAT7 MCM6 MDC1 MDH1 MECOM MED1 MEN1 MESD MGST3 MICOS10 MMP15 MON1B MOSPD3 MPO MPRIP MRO MRPL14 MRS2 MSL1 MSL2 MSN MUC5AC MYH11 MYH9 MYL6 MYL9 MYLK NAP1L4 NAPSA NAV2 NCOR1 NDUFC1 NDUFS1 NID2 NLGN3 NME2 NME3 NPC2 NPM1 NPTN NSD2 NUP88 OAT OGA OPLAH P4HB PA2G4 PAFAH1B1 PALLD PALM PAPLN PARK7 PBXIP1 PCBP1 PDCD6 PDE8B PDHA1 PDIA3 PDIA4 PDIA5 PDIA6 PDIK1L PDLIM7 PFKM PGAM1 PHB2 PHGDH PIGO PITRM1 PKM PLCE1 PLEC PLEKHG6 PLS3 PON2 POSTN PPA1 PPIA PPIAL4C PPP1CA PPP1CB PPP1R13B PPP2CA PRDX1 PRDX4 PRELID1 PRELP PRIMPOL PRKACB PRKCSH PRORP PRPF8 PRR22 PRR33 PSMA2 PSMB4 PSMD3 PTGS1 RAB44 RAB5A RAC1 RAC2 RACK1 RAI1 RAP1A RAP1B RAP1GAP2 RAP2B RBBP9 RBM14 RENBP RNASE2 RNF185 RNF225 RP1L1 RPGRIP1 RPL19 RPL27A RPL29 RPL3 RPL4 RPL6 RPL7 RPL9 RPRD2 RPS12 RPS15 RPS17 RPS27A RPS3 RPS4X RPS6KA6 RPSA RUVBL1 S100A10 S100A6 S100A8 S1PR3 SCARB2 SCRIB SDCBP SEC16A SEC31A SEPTIN2 SERPINH1 SET SF3B2 SFTPA1 SFTPD SLC38A10 SLC7A8 SND1 SOD1 SORBS1 SOS2 SPACA3 SPCS1 SPMIP5 SPTAN1 SPTBN1 SQOR SRP72 SRRM1 SRRM2 SSH1 STIP1 STXBP2 SUN2 SUOX SUSD5 SYNCRIP TACC2 TAF15 TAGLN TALDO1 TASOR2 TBXAS1 TCF20 TEX38 TF TGFB1I1 TGM2 THBS1 THBS2 TINAGL1 TKT TLE3 TMEM109 TMEM200C TMSB4X TMX4 TNC TNS1 TOMM70 TONSL TOR1AIP1 TOX2 TPI1 TPP1 TRAF3IP3 TRDN TRIM28 TRMT2A TRPV3 TTN TUBA1A TUBA1C TUBB TUBB2A TUBB3 TUBB8 TUFM TXNDC17 TXNDC5 U2AF2 UCHL1 UQCRC2 USP15 USP31 UTP3 VAT1 VCL VCP VIM VPS33B VSTM2A WAPL YBX1 YTHDF3 YWHAB ZNF212 ZNF267 ZNF282 ZNF318 ZSCAN29

Column: pbio.3001757.s020.xlsx-C_Differential_Abundance-Unnamed_3
Genes (537): A2M ABL1 ACAA2 ACAT1 ACO2 ACTA1 ACTB ACTBL2 ACTG2 ACTN1 ACTN4 ACTR2 ADAP2 ADIPOQ AFF2 AHNAK AHSG AKR1B1 AKR1B10 ALDH1A1 ALDH6A1 ALDH7A1 ALPK3 ALYREF ANK1 ANXA2 AP2M1 APC2 APEX1 APOB APOH ARF1 ARF6 ARHGEF15 ARHGEF17 ARPC1A ARPC1B ARTN ASPH ASS1 ASXL2 ATP5F1A ATP5F1B ATP5PD ATP5PO ATXN2 BACC1 BAG3 BCAP31 BGN BLOC1S6 BMPR2 BPTF C1QA C1QC C1QL2 C4A CA1 CA4 CABP1 CACNA1C CACNA1E CACNA1I CALD1 CALR CALU CAMK2D CANX CAPZA1 CAPZB CARD14 CAVIN1 CBFA2T2 CBX2 CBX3 CCAR2 CCT6A CD2AP CD68 CD74 CDH26 CDK12 CDY1 CEACAM4 CEP126 CEP20 CFH CHCHD7 CHID1 CIROZ CKM CLEC2L CLIC4 CLTC CMTM2 CNIH4 CNN1 CNTN4 COBL COL10A1 COL11A1 COL11A2 COL12A1 COL14A1 COL15A1 COL16A1 COL18A1 COL1A1 COL1A2 COL21A1 COL28A1 COL2A1 COL3A1 COL4A1 COL4A2 COL4A3 COL4A4 COL4A5 COL5A1 COL5A2 COL5A3 COL6A1 COL6A2 COL6A3 COL6A5 COL6A6 COL7A1 COL8A1 COL8A2 COLEC12 COMTD1 COPA CORO1B CORO1C COX6A1 COX8A CP CROT CS CSRP1 CSTB CTSD CXXC1 CYB5R1 CYB5R3 CYBB CYFIP2 CYP2W1 DDT DDX3X DECR1 DHRS1 DHX9 DIDO1 DIP2A DLD DNMT1 DPYSL2 DPYSL3 DYNLL1 ECHS1 EEF1A1 EEF1B2 EEF1G EEF2 EFEMP1 EGLN2 EHD2 EIF3G EIF3I ELN EMILIN1 ENO1 EPHX1 EPOP EPRS1 ERP44 ESYT1 ETFB EVPL EWSR1 EXOC3L2 F13A1 FAM110A FAM8A1 FAR2 FAT4 FBLN1 FBLN2 FBN1 FCGR2C FCN3 FGA FGB FGD3 FGD5 FGG FICD FKBP10 FLACC1 FLNA FLNB FLNC FN1 FOLR2 FSAF1 FTL G6PD GAA GABRG2 GAMT GANAB GAPDH GBP2 GBP3 GC GDI1 GGH GGT5 GHRHR GLB1 GLIS1 GLYR1 GNA14 GOLM2 GOSR2 GOT1 GPI GSG1 GSN GSR GSTK1 GSTP1 H1-4 H1-5 HACL2 HADH HADHA HADHB HBA1 HBB HECTD4 HFM1 HIBADH HK1 HLA-B HLA-DPB1 HLA-DRA HLA-DRB1 HLA-F HMGB1 HMGN2 HNRNPA2B1 HNRNPAB HNRNPH1 HNRNPL HNRNPM HNRNPU HP HP1BP3 HPX HSF1 HSP90AA1 HSP90AB1 HSP90B1 HSPA5 HSPA8 HSPB1 HSPG2 HSPH1 HYOU1 IDH3A IGFBP1 IGFBP7 IGSF1 ILF3 IMMT INTS6 IQCH IQGAP1 ITGA2B ITGA5 ITGB3 JUND KARS1 KCNK4 KDM6B KHK KLF15 KLHL2 KPNA6 KRI1 KRR1 LAMA4 LAMC1 LCP1 LDHA LMAN1 LMNA LPP LRRC30 LRRC43 LRRC57 LRRC74A LSP1 LTBP2 LTBP4 LYSMD2 MAGEL2 MAMDC4 MAOB MAP1S MAP3K3 MAPK1 MAPK4 MARS1 MAST4 MBOAT7 MCM6 MDH1 MECOM MED1 MEN1 MESD MGST3 MICOS10 MMP15 MON1B MOSPD3 MPRIP MRO MRPL14 MRS2 MSL1 MSL2 MSN MYH11 MYH9 MYL6 MYL9 MYLK NAP1L4 NAPSA NAV2 NCOR1 NDUFC1 NDUFS1 NID2 NLGN3 NME2 NME3 NPC2 NPM1 NPTN NSD2 NUP88 OAT OGA OPLAH P4HB PA2G4 PAFAH1B1 PALLD PALM PARK7 PBXIP1 PCBP1 PDCD6 PDE8B PDHA1 PDIA3 PDIA4 PDIA5 PDIA6 PDIK1L PDLIM7 PFKM PGAM1 PHB2 PHGDH PIGO PITRM1 PKM PLCE1 PLEC PLEKHG6 POSTN PPA1 PPIA PPIAL4G PPP1CA PPP1CB PPP1R13B PPP2CA PRDX1 PRDX4 PRELID1 PRIMPOL PRKACB PRKCSH PRORP PRPF8 PRR22 PRR33 PSMA2 PSMB4 PSMD3 PTGS1 RAB44 RAB5A RAC1 RAC2 RACK1 RAI1 RAP1A RAP1B RAP1GAP2 RAP2B RBBP9 RBM14 RENBP RNASE2 RNF185 RNF225 RP1L1 RPGRIP1 RPL19 RPL27A RPL29 RPL4 RPL6 RPL7 RPL9 RPRD2 RPS12 RPS15 RPS17 RPS27A RPS3 RPS4X RPS6KA6 RPSA RUVBL1 S100A10 S100A6 S100A8 S1PR3 SCARB2 SCRIB SDCBP SEC16A SEC31A SEPTIN2 SERPINH1 SET SFTPA1 SFTPD SLC38A10 SLC7A8 SND1 SOD1 SORBS1 SOS2 SPACA3 SPMIP5 SPTAN1 SPTBN1 SQOR SRP72 SRRM1 SRRM2 SSH1 STIP1 STXBP2 SUN2 SUOX SUSD5 SYNCRIP TACC2 TAF15 TAGLN TALDO1 TASOR2 TBXAS1 TCF20 TEX38 TF TGM2 THBS1 TINAGL1 TKT TLE3 TMEM109 TMEM200C TMX4 TNC TNS1 TOMM70 TONSL TOR1AIP1 TOX2 TPI1 TPP1 TRAF3IP3 TRDN TRIM28 TRMT2A TRPV3 TTN TUBA1C TUBA3C TUBB TUBB2A TUBB3 TUBB8 TUFM TXNDC17 TXNDC5 U2AF2 UCHL1 USP15 USP31 UTP3 VCL VCP VIM VPS33B VSTM2A WAPL YBX1 YTHDF3 YWHAB ZNF212 ZNF267 ZNF282 ZNF318 ZSCAN29

Column: pbio.3001757.s014.xlsx-A_Hyp_as_Kinase-Supplementary_Table_S3_Hydroxyproline_proteins_that_act_as_enzyme_that_catalyze_other_PTMs_and_interact_with_proline_hydroxylases; pbio.3001757.s014.xlsx-E_Feature_of_Kinase_in_HypDB-Supplementary_Table_S3_Hydroxyproline_proteins_that_act_as_enzyme_that_catalyze_other_PTMs_and_interact_with_proline_hydroxylases
Caption: interact with P4HA2. Refer to Sheet A in S2 Table and Sheet A–G in **S3 Table**  Hydroxyproline proteins that act as enzyme that catalyze other PTMs and interact with proline hydroxylases.(XLSX)  Click here for additional data file
Genes (113): ABL1 AK1 AK2 AK8 AKT1 ALK ALPK3 AXL BAZ1B BCR BMPR2 BRD4 CAMK2A CAMK2D CAMKK2 CCNK CDK1 CDK12 CDK13 CDK2 CDK3 CDK6 CKB CKM CKMT1B CKMT2 CLP1 CMPK1 CPNE3 CSK CSNK1A1 CSNK2B DCLK1 DCLK3 DGKQ DYRK1B DYRK2 EEF2K EFEMP1 ERBB2 FYN GAK GALK1 GRK2 HJV HK1 HKDC1 IGF2R IKBKB ILK KALRN KHK LATS1 LIMK1 LTBP4 LYN MAP2K3 MAP3K2 MAP3K20 MAPK1 MAPK14 MAPK4 MAPK6 MYLK N4BP2 NEK7 NRBP2 OBSCN PAK4 PAPSS1 PAPSS2 PDXK PFKL PFKM PFKP PGK1 PGK2 PHKA2 PIP4K2C PKM PKN1 PKN3 PRAG1 PRKAA1 PRKACA PRKACB PRKCA PRKCB PRKCI PRKCZ PRKDC PRPS2 PTK7 ROCK1 RPS6KC1 SEPHS1 SGK2 SPEG SQSTM1 SRPK1 STK26 STK32C STK38 STK4 TBK1 TESK1 TGFBR3L TKFC TLK1 TRIM28 TTBK2 TTN WNK2

Column: pbio.3001757.s014.xlsx-B_Hyp_as_Phosphatase-Supplementary_Table_S3_Hydroxyproline_proteins_that_act_as_enzyme_that_catalyze_other_PTMs_and_interact_with_proline_hydroxylases
Genes (32): ACP3 ALPL ATP1A1 BPNT1 BPNT2 CDC25B EPHX2 ILKAP IMPA1 INPP5D LHPP LRRC30 MTMR8 NT5C2 PIP4P1 PPA2 PPM1G PPP1CB PPP1R3E PPP2CA PPP2CB PPP2R1A PPP2R5D PPP3CA PPP4C PTPN12 PTPRE PTPRO PTPRS RNGTT SSH1 TIGAR

Column: pbio.3001757.s014.xlsx-C_Hyp_as_E3_ligase-Supplementary_Table_S3_Hydroxyproline_proteins_that_act_as_enzyme_that_catalyze_other_PTMs_and_interact_with_proline_hydroxylases
Genes (23): ANAPC1 CBLC CDC42 CUL3 DTX1 DTX4 HLTF HUWE1 IRF2BPL MED1 MSL2 RBBP6 RING1 RLIM RNF138 RNF2 STUB1 TRIM2 TRIM55 UBR2 UBR4 UHRF1 ZNRF2

Column: pbio.3001757.s014.xlsx-D_Hyp_as_Deubiquitinase-Supplementary_Table_S3_Hydroxyproline_proteins_that_act_as_enzyme_that_catalyze_other_PTMs_and_interact_with_proline_hydroxylases
Genes (9): EIF3F OTUB1 UCHL1 UCHL3 USP14 USP15 USP42 USP5 USP9X

Column: pbio.3001757.s014.xlsx-F_EGLN1_interactant-Supplementary_Table_S3_Hydroxyproline_proteins_that_act_as_enzyme_that_catalyze_other_PTMs_and_interact_with_proline_hydroxylases
Genes (18): AKT1 BRD4 CANX CUL3 EGLN3 EPAS1 EZR FKBP4 FKBP8 HIF1A HSP90AA1 HSP90AB1 OS9 PKM POLR2A PTGES3 SH3KBP1 SPRY2

Column: pbio.3001757.s014.xlsx-G_P4HA2_interactant-Supplementary_Table_S3_Hydroxyproline_proteins_that_act_as_enzyme_that_catalyze_other_PTMs_and_interact_with_proline_hydroxylases
Genes (28): ATXN2 BAG3 CCT2 CCT3 CCT6A CHTF18 CLNK COL1A1 COL8A2 CPSF3 DISC1 HK1 IRS4 MORC2 NEK7 P4HA1 P4HB PKN3 POLR3B PRRC2A RAVER1 RPS13 SACS SEC16A STUB1 TIGD5 UTP3 VDAC2

Column: pbio.3001757.s021.xlsx-A_Abundance_Matrix-Unnamed_2
Caption: S11A and S11B Fig and S9 and **S10**  Hyp identification and quantification with the correlation to the corresponding protein abundance changes from the DIA analysis of Guo and colleagues study of kidney cancer tissues.(XLSX)  Click here for additional data file
Genes (354): ACAT1 ACO2 ACTA1 ACTB ACTBL2 ACTG2 ACY1 ADAP2 ADH4 AHNAK AIFM1 AKR1A1 AKR1B10 ALDOA ALDOB ALMS1 ALPK3 ALYREF ANKRD36 ANTXR1 ANXA1 APBB1 APC2 ARF6 ARHGAP24 ARHGAP31 ARTN ASS1 ATP2B3 ATP5F1A ATP5F1B ATP5PO BAHCC1 BEAN1 BHMT BLOC1S6 BPTF C11orf87 C1orf116 C4A C4orf51 CACNA1C CACNA1E CACNA1I CALD1 CALR CAPZA1 CAT CBFA2T2 CBLC CCDC187 CCNK CCT6A CDC25B CDK3 CEP126 CEP164 CEP20 CFAP70 CHID1 CLEC2L CLP1 CMTM2 CNTN4 COBL COL12A1 COL14A1 COL15A1 COL18A1 COL1A1 COL1A2 COL21A1 COL25A1 COL28A1 COL2A1 COL3A1 COL4A1 COL4A2 COL4A3 COL4A4 COL5A1 COL5A2 COL5A3 COL6A1 COL6A2 COL6A3 COL7A1 COL9A3 COLEC12 COPA CORO1C COX8A CRK CXXC1 DDAH1 DECR1 DHCR7 DIP2A DMRTC1 DNMT1 DOCK1 DOP1B EEF1A1 EGLN2 ELK3 ENO1 ENOX2 ERCC6 EXOC3L2 FANCA FASN FAT4 FCRL3 FDFT1 FGA FGG FLNA G6PD GABRG2 GAPDH GARS1 GATM GDA GGH GGT5 GHRHR GLB1 GNA12 GOT1 GPI GPX3 GSG1 GSN GSTP1 GTF2I GTF3C1 H1-4 H1-5 H2AC11 H2BC1 HADH HARBI1 HBA1 HBB HBD HINT1 HMGB1 HMGN3 HMGN4 HNRNPA2B1 HNRNPH1 HNRNPL HSP90AA1 HSPA1A HSPA5 HSPA8 HSPH1 ICAM2 IGSF1 IKZF4 IL17REL IMMT JADE1 JMJD4 JUND KCNQ2 KHK KIAA0930 KIAA1614 KLHL2 KLRC4 KPNA1 KPNA6 KRR1 KRT18 LAP3 LASP1 LATS1 LIFR LRRC30 LRRC74A LYSMD2 MAMDC4 MAMSTR MAP1S MAP3K2 MAPK1 MDC1 MECOM MEF2A MEN1 MLLT6 MMP15 MMP24 MOK MON1B MOSPD3 MRO MRPS7 MRS2 MT1E MT1H MTTP MYO15B MYOM1 NAV3 NCOR1 NDUFV1 NFATC2 NHERF2 NHSL1 NHSL3 NIPSNAP1 NLGN3 NME3 NOP58 NPEPPS NSD2 NTRK3 NUP88 OGA OPLAH PAK4 PCDH15 PCLO PDIA3 PEBP1 PGK1 PKM PLEKHG6 PLS3 PNMA8A POLD1 POU6F1 PPA2 PPIA PPP1R13B PPP1R3E PPP3CA PRAMEF20 PRDX1 PRDX2 PRG4 PROB1 PROX2 PRPS1 PRR33 PRRC2B PRRC2C PTPN18 PTPRS RAB11FIP5 RAB44 RAB5A RBBP9 RBL2 RENBP REXO4 RNF185 RPGRIP1 RPH3A RPL28 RPL3 RPL4 RPL6 RPL7 RPRD2 RPS6KA6 RPS6KC1 RSRC1 RSU1 SCRIB SEC16A SET SETBP1 SH2D4A SHANK2 SHOC1 SLAIN2 SLBP SLC2A4RG SLC71A2 SLC7A8 SORBS1 SORBS2 SORD SOS2 SPACA3 SPIRE1 SPNS2 SPTAN1 SRP72 SRRM2 SSH1 STAT5A STIP1 SUSD5 SYT17 TACC2 TAGLN TCF20 TDRD1 TF TFE3 TFEB TGFBI TGFBR3L TKT TMEM200C TMPRSS7 TMSB10 TMSB4X TOGARAM2 TONSL TOR1AIP1 TPI1 TRAF3IP3 TRHR TRMT2A TRPC4AP TRPS1 TRPV3 TRPV5 TSLIG3A TTLL7 TTN TUBA1B TUBB TUBB2A TUBB3 TUBB4A U2AF2 UACA UAP1L1 UCHL3 USP31 UTP3 VCL WNK4 YLPM1 YTHDF3 YWHAB YWHAZ ZAN ZC3H12D ZNF189 ZNF236 ZNF282 ZNF318 ZNF385C ZNF469 ZNF532 ZNF638 ZZZ3

Column: pbio.3001757.s021.xlsx-B_Differential_Abundance-Unnamed_3
Genes (328): ACAT1 ACO2 ACTA2 ACTB ACTBL2 ACTG2 ADAP2 AHNAK AKR1A1 AKR1B10 ALDOA ALDOB ALMS1 ALPK3 ALYREF ANKRD36 ANTXR1 ANXA1 APBB1 APC2 ARF6 ARHGAP24 ARHGAP31 ARTN ASS1 ATP2B3 ATP5F1A ATP5F1B ATP5PO BAHCC1 BEAN1 BHMT BLOC1S6 BPTF C11orf87 C1orf116 C4A C4orf51 CACNA1E CACNA1F CACNA1I CALD1 CALR CAPZA1 CAT CBFA2T2 CBLC CCDC187 CCNK CCT6A CDC25B CDK3 CEP126 CEP164 CEP20 CFAP70 CHID1 CLEC2L CLP1 CMTM2 CNTN4 COBL COL12A1 COL14A1 COL15A1 COL18A1 COL1A1 COL1A2 COL21A1 COL25A1 COL2A1 COL3A1 COL4A1 COL4A2 COL4A3 COL4A4 COL5A1 COL5A2 COL5A3 COL6A1 COL6A2 COL6A3 COL7A1 COL9A3 COLEC12 CORO1C COX8A CRK CXXC1 DECR1 DHCR7 DIP2A DMRTC1 DNMT1 DOCK1 DOP1B EEF1A1 EGLN2 ELK3 ENO1 ENOX2 ERCC6 EXOC3L2 FANCA FAT4 FCRL3 FDFT1 FGA FGG FLNA G6PD GABRG2 GAPDH GARS1 GATM GDA GGH GGT5 GHRHR GLB1 GNA12 GOT1 GPI GSG1 GSN GSTP1 GTF2I GTF3C1 H1-4 H1-5 H2AC11 H2BC11 HADH HARBI1 HBA1 HBB HINT1 HMGN3 HMGN4 HNRNPA2B1 HNRNPH1 HSP90AB1 HSPA8 HSPH1 ICAM2 IGSF1 IKZF4 IL17REL IMMT JADE1 JMJD4 JUND KCNQ2 KHK KIAA1614 KLHL2 KLRC4 KPNA1 KPNA6 KRR1 LAP3 LASP1 LATS1 LIFR LRRC30 LRRC74A LYSMD2 MAMDC4 MAMSTR MAP1S MAP3K2 MAPK1 MDC1 MECOM MEF2A MEN1 MLLT6 MMP15 MMP24 MOK MON1B MOSPD3 MRO MRPS7 MRS2 MT1H MT1X MTTP MYO15B MYOM1 NCOR1 NDUFV1 NFATC2 NHSL1 NHSL3 NLGN3 NME3 NOP58 NPEPPS NSD2 NTRK3 NUP88 OGA OPLAH PAK4 PCDH15 PDIA3 PEBP1 PGK1 PKM PLEKHG6 PLS3 PNMA8A POLD1 POU6F1 PPA2 PPIA PPP1R13B PPP1R3E PPP3CA PRAMEF20 PRDX1 PRDX2 PRG4 PROB1 PROX2 PRPS2 PRR33 PRRC2C PTPN18 PTPRS RAB11FIP5 RAB44 RAB5C RBBP9 RBL2 RENBP REXO4 RNF185 RPGRIP1 RPH3A RPL28 RPL4 RPL6 RPL7 RPRD2 RPS6KA6 RPS6KC1 RSRC1 SCRIB SEC16A SET SETBP1 SH2D4A SHANK2 SHOC1 SLAIN2 SLBP SLC2A4RG SLC71A2 SLC7A8 SORBS1 SORBS2 SORD SOS2 SPACA3 SPIRE1 SPNS2 SPTAN1 SRP72 SRRM2 SSH1 STAT5B STIP1 SUSD5 SYT17 TACC2 TAGLN TCF20 TF TFE3 TFEB TGFBI TGFBR3L TKT TMEM200C TMPRSS7 TMSB10 TMSB4X TOGARAM2 TONSL TOR1AIP1 TPI1 TRAF3IP3 TRHR TRMT2A TRPC4AP TRPS1 TRPV3 TRPV5 TTLL7 TTN TUBA1B TUBB TUBB2A TUBB4A U2AF2 UACA UAP1L1 UCHL3 USP31 UTP3 VCL WNK4 YLPM1 YTHDF3 YWHAB YWHAZ ZC3H12D ZNF189 ZNF236 ZNF282 ZNF318 ZNF385C ZNF469 ZNF532 ZNF638 ZZZ3

Column: pbio.3001757.s015.xlsx-B_Hyp_in_Different_Terms-Supplementary_Table_S4_Gene_enrichment_of_high_confidence_proteins_in_HypDB
Caption: S3 Fig and Sheet C in **S4 Table**  Annotation enrichment of high confidence proteins in HypDB.(XLSX)  Click here for additional data file
Genes (52): AFF2 AHNAK AHNAK2 BRDT C1QBP CDK12 CELF1 DDX17 DDX5 ESRP1 FUS FXR2 GRSF1 HNRNPA1 HNRNPA2B1 HNRNPF HNRNPH1 HNRNPH2 HNRNPK HNRNPL HNRNPU HSPA8 KHDRBS1 NOVA2 NSRP1 NUCLEOLIN NUP98 POLR2A PQBP1 PRDX6 PRMT5 PRX PTBP1 RAVER1 RBFOX2 RBM20 RBM25 RBM3 RBMX RPS13 RRP1B SF1 SF3B3 SF3B4 SF3B5 SNRNP70 SON SRPK1 SRRM1 U2AF2 WDR77 ZBTB7A

Column: pbio.3001757.s015.xlsx-B_Hyp_in_Different_Terms-Unnamed_1
Caption: S3 Fig and Sheet C in **S4 Table**  Annotation enrichment of high confidence proteins in HypDB.(XLSX)  Click here for additional data file
Genes (56): ABAT ACAA2 ACTN4 ADA ADAM8 ADIPOQ ADSL ALAD ATP1B1 CAT CCNA2 CLCA1 CRYAB CYBB CYGB DNMT3A EGLN1 EGLN2 EGLN3 EPAS1 ERO1A FABP1 FOXO3 HIF1A HIF3A HMOX1 HMOX2 HP1BP3 HSF1 HSP90B1 HYOU1 ITPR1 LMNA MB MECP2 NF1 NPEPPS P2RX2 P4HB PCK1 PDLIM1 PGK1 PHB2 PLOD1 PML PRKAA1 RHOA SCAP SCFD1 SIRT2 SOD2 STUB1 TFRC THBS1 TIGAR TP53

Column: pbio.3001757.s015.xlsx-B_Hyp_in_Different_Terms-Unnamed_2
Caption: S3 Fig and Sheet C in **S4 Table**  Annotation enrichment of high confidence proteins in HypDB.(XLSX)  Click here for additional data file
Genes (73): ACTB ACTG1 ACTN1 ACTN4 AKT1 ARHGAP35 CDC42 COL1A1 COL1A2 COL2A1 COL4A1 COL4A2 COL4A3 COL4A4 COL4A5 COL4A6 COL6A1 COL6A2 COL6A3 COL6A6 COL9A1 COL9A2 COL9A3 CRK CTNNB1 DOCK1 ELK1 ERBB2 FLNA FLNB FLNC FN1 FYN ILK ITGA2B ITGA3 ITGA6 ITGB3 LAMA2 LAMA4 LAMA5 LAMB1 LAMB2 LAMC1 MAPK1 MYL9 MYLK PAK4 PARVA PARVB PARVG PPP1CB PPP1R12C PRKCA PRKCB PXN RAC1 RAC2 RAC3 RAP1A RAP1B RHOA ROCK1 SHC1 SOS2 THBS1 THBS2 TLN1 TNC VASP VCL VTN ZYX

Column: pbio.3001757.s015.xlsx-B_Hyp_in_Different_Terms-Unnamed_3
Caption: S3 Fig and Sheet C in **S4 Table**  Annotation enrichment of high confidence proteins in HypDB.(XLSX)  Click here for additional data file
Genes (10): FBL HSP90AA1 HSP90AB1 IKBKB RPL30 RPL4 RPL6 RPL8 RPS11 RPS13

Column: pbio.3001757.s015.xlsx-B_Hyp_in_Different_Terms-Unnamed_4
Caption: S3 Fig and Sheet C in **S4 Table**  Annotation enrichment of high confidence proteins in HypDB.(XLSX)  Click here for additional data file
Genes (8): ACTB HSPA4 MYH10 NONO NPM1 NUCLEOLIN PARP1 TOP2B

Column: pbio.3001757.s015.xlsx-B_Hyp_in_Different_Terms-Unnamed_5
Caption: S3 Fig and Sheet C in **S4 Table**  Annotation enrichment of high confidence proteins in HypDB.(XLSX)  Click here for additional data file
Genes (10): DDX17 DDX5 DHX9 FUS HNRNPH1 HNRNPR HNRNPU HSPA5 ILF3 NUCLEOLIN

Column: pbio.3001757.s015.xlsx-B_Hyp_in_Different_Terms-Unnamed_6
Caption: S3 Fig and Sheet C in **S4 Table**  Annotation enrichment of high confidence proteins in HypDB.(XLSX)  Click here for additional data file
Genes (75): ACTA2 ACTG2 BRIX1 DDX21 DHX9 EEF1A1 EEF2 FBL GNL3 H1-10 H1-3 H2BC14 HNRNPA1 HNRNPM HNRNPU IGF2BP1 ILF2 ILF3 LUC7L2 NAP1L1 NOLC1 NOP58 NPM1 NUCLEOLIN RPL10 RPL10A RPL11 RPL12 RPL13 RPL13A RPL14 RPL15 RPL18 RPL18A RPL19 RPL23 RPL23A RPL26 RPL27A RPL28 RPL29 RPL3 RPL30 RPL32 RPL35 RPL35A RPL36 RPL4 RPL5 RPL6 RPL7 RPL7A RPL8 RPL9 RPLP0 RPS11 RPS12 RPS13 RPS15 RPS17 RPS18 RPS2 RPS23 RPS24 RPS29 RPS3A RPS8 SLC25A5 SNU13 SRPK1 TCOF1 TUBA1A TUFM U2AF2 YBX1

Column: pbio.3001757.s015.xlsx-B_Hyp_in_Different_Terms-Unnamed_7
Caption: S3 Fig and Sheet C in **S4 Table**  Annotation enrichment of high confidence proteins in HypDB.(XLSX)  Click here for additional data file
Genes (17): PSMA2 PSMA4 PSMA5 PSMA6 PSMA7 PSMB4 PSMB5 PSMB7 PSMC1 PSMC2 PSMC4 PSMC5 PSMD10 PSMD2 PSMD3 PSME1 PSME2
